Paper: PMC6301721
Gene lists read by software from the paper's tables and supplementary files (Rummagene). Names were converted to human gene symbols, whatever the organism studied; row order is not kept.

Column: pgen.1007822.s014.xlsx-CHD_Genes-Gene_Symbol
Caption: we curated genes that were known or implicated in CHD and other developmental disorders (**S5 Data**)  Gene sets used in cross-disorder analysis.(XLSX)  Click here for additional data file
Genes (199): ABCD3, ABCE1, ABI1, ACBD3, ACTB, AGPS, AHNAK, AIFM1, AKAP12, ALAS1, AMBRA1, ANK3, ARHGAP21, ARHGAP35, ARID1B, ASH1L, ATAD1, ATP2A2, ATP2B4, ATP6V1B2, ATRX, BRAF, CACNA1C, CACNA1H, CAD, CDC42, CDK13, CHD4, CHD7, CLUH, COL4A1, COPA, COPB2, CPT1A, CRAMP1, CTBP2, CTDSP1, CTNNB1, CTR9, CUL3, DAZAP1, DDX3X, DENND2B, DHX9, DNAJC13, DVL3, DYNC1LI1, ECE1, EDNRA, EEA1, EEF2, EHMT1, EIF4A2, EIF5B, ELN, EP300, EP400, EPHA7, ERF, ETS1, FBN1, FBN2, FERMT2, FLNC, FOXK2, FOXM1, FRY, FRYL, GANAB, GATA4, GATA6, GIGYF1, GRINA, GTPBP1, GTPBP4, HDAC7, HK1, HNRNPK, IGF1R, IQGAP1, ITM2A, ITSN2, IVNS1ABP, JAG1, KALRN, KANSL1, KAT6A, KAT6B, KDM5A, KDM5B, KDM6B, KIF11, KMT2A, KMT2C, KMT2D, LAMA5, LAMC1, LCP1, LRP1, LRP6, LZTR1, MAP3K3, MED13L, MEIS2, MINK1, MTMR3, MTOR, MYH6, MYO9B, NAA15, NAV2, NEURL4, NF1, NOL4L, NOTCH1, NOTCH2, NSD1, NSD2, PCBP2, PCOLCE, PHRF1, PKD1, POGZ, PPP1R12A, PQBP1, PRKACB, PRPF8, PRRC2B, PSMC1, PSMC4, PSMD12, PSMD6, PTEN, PTPN11, PTPRS, PYGL, RABGAP1L, RAC1, RAF1, RASA1, RBFOX2, RBM8A, RIT1, ROCK1, ROCK2, RPL5, RXRA, RYR2, RYR3, SART1, SBF1, SBNO1, SCN5A, SETD5, SF3B1, SIPA1L1, SLIT3, SMAD4, SMARCA1, SMARCA2, SMURF2, SOS1, SPECC1L, SPTBN1, STAG2, TAB2, TANC2, TBX1, TBX5, TCF12, TFDP1, TNS1, TP53, TRIB2, TSC1, TSC22D2, TUBA1C, U2SURP, UBC, UBE2H, UBR3, UBR4, UHRF2, USP46, USP5, USP8, WAC, WAPL, WARS1, WASHC5, WDR45B, WWTR1, ZC3H14, ZEB2, ZMIZ1, ZNF217, ZNF292, ZNF521, ZNF704

Column: pgen.1007822.s014.xlsx-DD_Genes-Gene_Symbol
Caption: we curated genes that were known or implicated in CHD and other developmental disorders (**S5 Data**)  Gene sets used in cross-disorder analysis.(XLSX)  Click here for additional data file
Genes (507): ABCB7, ABCC9, ABCD1, ABL1, ACSL4, ACTA2, ACTB, ACTL6B, ACVR2B, ADAR, ADNP, AFF2, AFF3, AFF4, AFG3L2, AGTR2, AHDC1, AIFM1, ALDH18A1, ALG13, ANKH, ANKRD11, AP1S2, AR, ARCN1, ARHGEF6, ARHGEF9, ARID1A, ARID1B, ARID2, ARSL, ARX, ASH1L, ASXL1, ASXL2, ASXL3, ATAD3A, ATP1A3, ATP6AP2, ATP6V1B2, ATP7A, ATRX, AUTS2, BCAP31, BCL11A, BCOR, BGN, BHLHA9, BMP2, BPIFB6, BPTF, BRAF, BRPF1, BRWD3, CACNA1A, CACNA1C, CACNA1D, CACNA1H, CACNB4, CAD, CAMK2A, CAMK2B, CAMTA1, CAPRIN1, CASK, CBL, CCDC22, CCDC88A, CCND2, CD96, CDH15, CDK13, CDK16, CDKL5, CDON, CERT1, CFC1, CHAMP1, CHD2, CHD4, CHD7, CHD8, CHRNA2, CHRNA4, CHRNB2, CIC, CLCN4, CLIC2, CLTC, CNKSR2, CNOT3, COL3A1, COL4A1, COL4A2, COL6A1, CREBBP, CRELD1, CSNK1G1, CSNK2A1, CTCF, CTNNB1, CUL3, CUL4B, DCX, DDX3X, DEAF1, DEPDC5, DHDDS, DHX30, DIP2B, DKC1, DLG3, DLG4, DLL4, DMD, DNAAF6, DNM1, DNMT3A, DYNC1H1, DYRK1A, EBF3, EBP, EED, EEF1A2, EFTUD2, EHMT1, EIF2S3, ELN, EMC1, EMX2, EP300, EPB41L1, ERMARD, EZH2, FAM111A, FBN1, FBXO11, FBXO25, FGF12, FGFR1, FGFR3, FLNA, FLT4, FMR1, FOXC2, FOXF1, FOXG1, FOXL2, FOXP1, FOXP2, FOXP3, FRMD7, FRMPD4, FTSJ1, FZD5, GABBR2, GABRA1, GABRB2, GABRB3, GABRG2, GATA2, GATA4, GATA6, GATAD2B, GCH1, GDF1, GDI1, GFAP, GJC2, GLI2, GLI3, GLMN, GMNN, GNAI1, GNAO1, GNAS, GNB1, GPC3, GRIA3, GRIN1, GRIN2A, GRIN2B, GRIN2D, GSPT2, H1-4, H4C3, HCFC1, HCN1, HDAC4, HDAC8, HECW2, HESX1, HIVEP2, HMGB3, HNRNPH2, HNRNPU, HPD, HPRT1, HRAS, HSD17B10, HUWE1, IDS, IFIH1, IGBP1, IKBKG, IL1RAPL1, IQSEC2, ITPR1, JAG1, KANSL1, KAT6A, KAT6B, KCNA2, KCNB1, KCNC1, KCNC3, KCNE1, KCNH1, KCNH5, KCNJ11, KCNJ6, KCNMA1, KCNQ2, KCNQ3, KCNQ5, KCNT1, KDM1A, KDM5B, KDM5C, KDM6A, KIDINS220, KIF11, KIF1A, KIF2A, KIF4A, KIF5C, KIRREL3, KITLG, KLF8, KLHL15, KMT2A, KMT2B, KMT2D, KPNA7, KRAS, KRIT1, L1CAM, LAMP2, LAS1L, LDB3, LEFTY2, LGI1, LMNA, LRP2, MAB21L2, MAF, MAGI2, MAGT1, MAOA, MAP2K1, MAP2K2, MAP3K7, MAPK10, MBD5, MECP2, MED12, MED13L, MEF2C, MID1, MORC2, MSL3, MTF1, MTOR, MYCN, MYH10, MYH6, MYT1L, NAA10, NAA15, NACC1, NALCN, NCAPD2, NCAPD3, NDP, NDUFA1, NEDD4L, NF1, NFIA, NFIX, NIPBL, NKX2-1, NKX2-5, NLGN3, NLGN4X, NLRP5, NODAL, NONO, NOTCH1, NR1I3, NR2F1, NR2F2, NRAS, NRXN1, NRXN2, NRXN3, NSD1, NTRK2, NUS1, OCRL, OFD1, OPHN1, OTC, OTX2, P4HB, PACS1, PACS2, PAFAH1B1, PAK3, PAX6, PAX8, PCDH19, PCGF2, PDCD10, PDE10A, PDGFRB, PDHA1, PGK1, PHF21A, PHF6, PHF8, PHIP, PHOX2B, PIGA, PIK3R2, PLP1, PLXND1, POGZ, PPM1D, PPP1CB, PPP2R1A, PPP2R5D, PPP3CA, PQBP1, PRDM6, PRKD1, PRRT2, PSMD12, PTCH1, PTCHD1, PTDSS1, PTEN, PTPN11, PUF60, PURA, QKI, QRICH1, RAB11A, RAB11B, RAB39B, RAC1, RAD21, RAD51, RAF1, RAI1, RANBP2, RARB, RASA1, RBM10, RERE, RLIM, RNF113A, ROR2, RPL11, RPS23, RPS6KA3, RRAS, RYR3, SAMD9L, SATB2, SCN1A, SCN1B, SCN2A, SCN3A, SCN8A, SCRIB, SET, SETBP1, SETD1A, SETD5, SHANK1, SHANK2, SHANK3, SHH, SIK1, SIN3A, SIX3, SKI, SLC12A5, SLC16A2, SLC1A2, SLC25A4, SLC2A1, SLC35A2, SLC6A1, SLC6A8, SLC9A6, SLC9A9, SMAD2, SMAD3, SMAD4, SMARCA2, SMARCA4, SMARCB1, SMARCE1, SMC1A, SMC3, SMS, SNAP25, SNRPB, SNX3, SON, SOS1, SOX11, SOX2, SOX3, SOX5, SPTAN1, SRCAP, SRGAP3, SRP54, SRPX2, STAG1, STX1B, STXBP1, SYN1, SYNGAP1, SYP, SYT1, TAB2, TAF1, TBL1XR1, TBR1, TBX1, TBX18, TBX20, TBX5, TCF20, TCF4, TEK, TFAP2B, TGFB2, TGFB3, TGFBR1, TGFBR2, TGIF1, THAP1, THOC2, THRA, TIMM8A, TINF2, TLK2, TLL1, TM4SF20, TRIO, TRIP12, TSC1, TSC2, TSPAN7, TUBA1A, TUBB, TUBB2A, TUBB2B, TUBB3, TUBB4A, TUBG1, TWIST1, TWIST2, UBE2A, UBTF, UPF3B, USP27X, USP9X, VIP, WAC, WDR26, WDR45, WNT4, WT1, YAP1, YWHAG, YY1, ZBTB18, ZBTB20, ZC4H2, ZDHHC15, ZDHHC9, ZEB2, ZFPM2, ZIC1, ZIC2, ZIC3, ZMYM6, ZMYND11, ZNF462, ZNF599, ZNF711, ZNF713

Column: pgen.1007822.s011.xlsx-CodingDNM-Gene_Symbol
Caption: Full list of de novo coding variants.(XLSX)  Click here for additional data file
Genes (455): A2M, AAK1, AASS, ABHD14B, ACOXL, ACSF3, ACSM4, ACTG1, ADAM28, ADAM7, ADAMTS19, ADAMTSL1, ADAP1, ADD1, ADGRB2, ADGRL3, ADGRL4, ADSS2, AGAP3, AKAP7, ALDH1A3, ALDH9A1, ALG1, ALMS1, ALOX12B, ALOX15, ALS2, ALYREF, AMER2, AMFR, ANKRD30A, ANO2, AP1G1, AP5Z1, AR, ARFGEF2, ARHGAP30, ARHGEF18, ARID1B, ARL15, ARPP21, ASB13, ATAD3A, ATF7, ATG12, ATP13A5, ATP5F1D, ATP7B, ATP8A1, B3GALNT1, B4GALT5, BAIAP3, BAMBI, BCL11B, BEND4, BEST3, BNC1, BRAF, BRCA2, BRS3, C16orf86, C22orf31, C4orf46, CACHD1, CACNA1G, CACNA1S, CACNA2D2, CACNG4, CALCOCO1, CAMKK1, CARD11, CARNS1, CASD1, CBS, CCAR2, CCBE1, CCDC80, CD19, CD300LB, CDH16, CDO1, CELF5, CEP162, CEP43, CFAP210, CHFR, CIC, CILP, CIZ1, CLASP2, CLCN4, CLEC1A, CLHC1, CLYBL, COL11A1, COL5A1, COL6A3, CREBL2, CROCC, CRY1, CSTF2, CUL7, CYBC1, CYFIP1, CYP27C1, DDX54, DENND5B, DHX35, DHX58, DIDO1, DIP2A, DLST, DMC1, DMXL2, DNAJB4, DOCK7, DPYSL2, DRAP1, DRD1, DTHD1, EBAG9, EFCAB6, EIF4G3, ELFN1, EME1, EML5, EMX2, ENPP1, EPB41L1, EPB41L5, EPOP, EXD2, EXOSC7, EYS, F13B, FAM13B, FAM13C, FAM90A1, FANCD2, FAT3, FBH1, FBXO38, FCHO1, FEM1C, FGD5, FLG, FLT1, FNDC1, FOXP1, FOXP4, FRAS1, FRMPD1, FUT4, FYN, FZD9, GABRA3, GABRE, GALK1, GATA6, GBE1, GFOD2, GGT1, GHITM, GINS3, GLRB, GPRC5B, GRB10, GRM1, GSK3A, GUSB, H3C2, H3C3, H4C11, HACD1, HAUS1, HDAC9, HEATR5B, HGD, HGFAC, HHIP, HP, HPGD, HS3ST6, HSD17B10, HSPA13, HSPB8, HSPD1, HSPG2, HTT, ICE2, IFI44L, IFT140, IFT74, IGSF9B, IL36R, INHBB, INTS4, JAK2, KALRN, KATNB1, KATNIP, KBTBD6, KCTD6, KDM4A, KDM5B, KIAA0319, KIAA0319L, KIAA1958, KIF17, KL, KLF16, KLHDC8B, KMO, KMT2B, KRT14, KRT4, LAMA5, LEPR, LGI4, LIG3, LONP1, LRRC10B, LRRC75B, LSS, LTA4H, LTBR, LYST, MAEA, MAP3K10, MAP3K9, MAPK8IP3, MBTPS1, MCTS1, MED16, MEIS2, MIB2, MINAR1, MISP, MITF, MKX, MROH9, MSH4, MYBBP1A, MYO1C, MYRF, MYT1L, NAA15, NAA25, NAA30, NAALADL2, NACC1, NADSYN1, NBEAL1, NCAM1, NDST2, NDST3, NDUFAF5, NELL2, NHSL1, NOL4L, NYAP1, OBSCN, OLFM3, OR13D1, OR4B1, OR5B2, OR5M11, ORC1, OTP, P4HA1, PABPC4, PADI3, PCDHA11, PCDHA9, PCDHB3, PCDHGA3, PCLO, PCNA, PCNT, PCNX3, PDCD6, PDK2, PEAR1, PEX6, PFKL, PGS1, PHETA1, PHF23, PIEZO1, PKD1, PLCG1, PLD1, PLEKHH2, PLPP6, PMS2, PNCK, POGZ, POLE, POLR2H, PPL, PRKACB, PRKCI, PRR14, PRR30, PRSS53, PSMD1, PTGES2, PTOV1, PTPN11, PTPN12, PTPN7, PTPRE, PTTG1, PTX3, PWWP3B, PXDNL, PXMP4, PYROXD2, QKI, RAB30, RABGGTB, RAC2, RAF1, RASAL3, RHOBTB1, RIPOR2, RLF, RNF19B, RNF208, RNF43, RPGRIP1L, RTKN, RTN3, RUNX3, RUVBL2, SAMD9L, SCARB1, SCEL, SCRN2, SCUBE1, SCYL2, SECTM1, SETD1A, SF3B2, SIN3A, SLC12A1, SLC12A7, SLC26A8, SLC29A4, SLC38A9, SLC4A1, SLC4A11, SLC4A4, SLC4A7, SLC5A9, SLC6A12, SLC8B1, SLFN12, SLITRK6, SMC4, SMIM5, SMO, SOX6, SPATA31D1, SPEF2, SPSB3, SPTBN4, SRGAP3, STAG2, STARD3, STEAP2, STIP1, SYNE2, TAF5L, TAOK2, TAS1R3, TBC1D32, TCL1A, TECTA, TENT2, TEX15, TFEB, TGFBR3L, TGM6, THSD4, TIMP4, TK1, TKFC, TKTL2, TLN1, TMCC1, TMCC3, TMED8, TMEM175, TMEM259, TMEM40, TMEM70, TMEM86B, TMPRSS13, TMPRSS2, TNFRSF1A, TNFRSF21, TNRC6C, TNS2, TPR, TPSG1, TRAF7, TRDN, TRIB2, TRPC4, TRPM5, TRRAP, TTN, TUBGCP6, TXNDC8, UBC, UBE2J1, UBQLN3, UGGT1, UNC13C, UNC13D, USP35, USP6NL, UTRN, VWA5A, VWDE, WDFY3, WDHD1, WDR36, WDR37, WDR86, WT1, XIRP1, YLPM1, YY1AP1, ZBED8L, ZBTB18, ZC3H4, ZC3H7B, ZFHX3, ZFPM1, ZFPM2, ZFYVE26, ZHX3, ZMIZ2, ZNF25, ZNF280A, ZNF280B, ZNF331, ZNF391, ZNF446, ZNF628, ZNF74, ZNF766, ZNF792

Column: pgen.1007822.s013.xlsx-All-Gene
Caption: Manual inspection of top DE genes (**S4 Data**)  Differentially expressed genes between MYRF variant carriers and other cases.(XLSX)  Click here for additional data file
Genes (161): ABHD1, ADAMTS7, ADAT3, ALDH1A2, ANKRD23, ANTKMT, ARHGAP27, ARHGAP6, ARSG, ASB16, ASB3, ATG9B, ATP13A3, ATP6V1B1, C18orf32, CALHM5, CCDC146, CCDC152, CCDC157, CCDC81, CD248, CD68, CDC42EP5, CDKN2A, CELA2B, CFAP299, CHRNA9, CHST1, CLDN22, CLDN23, CLVS1, CNTNAP3, COLEC10, CORO2A, COX7A1, CSPG4, CYB5R4, DACT3, DAGLA, DBNDD2, DBP, DGKE, DMPK, DNAAF11, DNAH7, DSG2, DUSP19, ENG, EPGN, FAM107B, FAM184A, FAM53A, GARIN5A, GATA4, GDPD5, GHDC, GPR135, GULP1, H3-5, HECW1, HHEX, HHIPL1, HLA-B, HLX, HNRNPCL1, HOPX, HOXC8, HPSE, HSPB6, IDUA, IFITM1, IFITM2, IL1A, IMPA1, IRS2, KAZN, KCNK2, KIF5C, KRT6B, KRT8, LIN7C, LPAR2, LRRTM2, LYRM9, MACROD1, MGAT5B, MOSMO, MOXD1, MTARC1, MYLK4, MYO16, MYO1D, MZT1, NACA2, NCKAP5, NFASC, NHSL2, NOS3, NPB, NUDT14, NUDT3, OAF, OTOGL, OVCA2, PABPC3, PGGT1B, PHYHD1, PIH1D2, PIK3R3, PKDREJ, POLR2J3, POMK, PTGS2, PTP4A3, PTPRD, PTPRM, RAB20, RAB5IF, RAET1G, RFK, RGPD3, RIN3, RIPK2, RNF144B, SATB1, SAXO4, SEMA3A, SEMA6C, SGK3, SLC12A7, SOX15, SPAG1, SPEG, SPOPL, SPTLC3, STK33, SYCP3, SYT1, TBC1D8, TCF21, TMED7, TMEM132B, TMEM204, TMEM255B, TMEM65, TP53I11, TRHDE, TRIM58, TSSK3, TYRP1, UBE2NL, USP6, VAX2, VPS13A, ZNF219, ZNF521, ZNF579, ZNF665, ZNF732, ZNF771, ZNF90

Column: pgen.1007822.s013.xlsx-Male-Gene
Caption: Manual inspection of top DE genes (**S4 Data**)  Differentially expressed genes between MYRF variant carriers and other cases.(XLSX)  Click here for additional data file
Genes (163): ACP5, ADAMTS17, ADAMTS7, ALDH1A2, ANGPT2, ANTKMT, ARHGAP26, ARHGAP27, ARHGAP29, ARHGAP6, ASB16, ASB3, ATG9B, BCL2A1, BOC, C1QL4, CCDC152, CCDC157, CD248, CD55, CD68, CFAP299, CHRNA9, CHST1, CLDN22, CNTNAP3, COL22A1, COL24A1, COL7A1, COLEC10, CORO2A, CXCL1, DACT3, DBP, DSG2, DUSP19, EN1, ENG, EPGN, FAM107B, FAM184A, FAM53A, FIBCD1, FLVCR1, GADD45G, GALNT3, GARIN5A, GAS1, GAS7, GATA4, GHDC, GPR135, GULP1, H3-5, HECW1, HHEX, HHIPL1, HHIPL2, HIC1, HLA-B, HLX, HNRNPCL1, HOPX, HPSE, HSPB6, ID2, IFITM1, IFITM2, IGFBP2, IL1A, IMPA1, INSYN2B, IRS2, KCNK2, KDR, KIF5C, KLF13, KRT8, LAMA5, LBX2, LIN7C, LPAR2, LRIG1, LRRC32, LRRC4, MACROD1, MAFB, MCC, MEOX2, MGAT5B, MICB, MXRA8, MYLK4, MYO16, MZT1, NACA2, NCKAP5, NFASC, NHSL2, NOS3, NUDT3, OAF, OLFM1, OTOGL, OVCH1, PABPC3, PCDHGB3, PHYHD1, PIH1D2, PLA2G4A, PLAC9, POMK, POU2F2, PTGS2, PTPRD, RAB20, RAB5IF, RAET1G, RFK, RGPD4, RIN3, RIPK2, RNF144B, RNF212, RNFT1, RSPO1, S1PR2, SATB1, SAXO4, SEMA3A, SEMA3D, SHANK2, SLC34A3, SMAD6, SPAG1, SPATC1L, SPDYA, SPOPL, SSC5D, STK33, STOX2, SUSD2, SVIP, SYCP3, SYT1, TAFA5, TCF21, TFEB, TMEM132B, TMEM204, TMEM255B, TMEM65, TNFRSF10A, TRHDE, TSPAN11, TWIST2, TYRP1, UBE2NL, VAX2, ZNF423, ZNF521, ZNF579, ZNF771

Column: pgen.1007822.s012.xlsx-MYRFTargets-Human_gene_symbol
Caption: 74 putative MYRF target genes from a previous study of rat oligodendrocyte progenitor cells (**S3 Data**)  Putative MYRF target genes.(XLSX)  Click here for additional data file
Genes (75): ABLIM2, ADI1, AGPAT4, ANLN, ANXA5, ARHGEF10, ARSG, ASPA, CA14, CD82, CDK18, CEMIP2, CHN2, CHST8, CLDN11, CLDN14, CNKSR3, CORO2B, DBNDD2, DNAJB2, DOCK5, DUSP15, ELOVL7, FAM53B, FBXO32, FGFR2, GAMT, GAS7, GPR37, GSN, IL23A, ITGB4, JOSD2, KIF21A, LDLRAP1, LMTK1, MAP6D1, MCAM, MOB3B, MYO1D, MYO1E, NFASC, NIPAL4, NPB, OLFML1, PACS2, PDE8A, PIGZ, PLCH2, PLP1, PPFIBP2, PPP1R14A, RFFL, RFTN1, RHOG, RNF220, SEMA4D, SEPTIN4, SGK2, SLC45A3, SRCIN1, SRPK3, ST18, SYNJ2, SYTL2, TMBIM1, TPD52, TPPP, TPRN, TSPAN2, TTYH2, UNC5B, XRCC3, YPEL2, ZBTB7B
